Paper: PMC4660286 (part 2 of 3)
Source: Rummagene, which extracts columns of genes from supplementary tables. Genes are given as human symbols even where the study used another organism, and not in the table's order.

Column: mmc4.xlsx-S1_and_S2_all-GENE_NAMES
Caption: of our assigned SUMO substrates have been described as SUMO targets previously (Figure S3H; **Table S3**)  Table S3. Summary of Common and Unique SUMO Targets in A549s and the Impact of IAV Infection, Related to Figure 3
Genes (892): ZKSCAN1, RBM10, YY1, USP34, MSANTD4, PTMS, TAF7, ZNF282, ARID1B, BAG3, SOX2, FLNA, SSB, H4C1, ZNF280D, SF3B1, ZIC5, MAP1B, MPHOSPH8, SCAF11, NAT10, ARID1A, ELK3, ZBTB37, SCAF1, PROX1, CTBP1, SLC7A5, MRE11, CDK11B, PABPC1, HIPK2, TPR, HNRNPAB, NUP214, MAML3, NBR1, SAFB2, ERF, C14orf93, FANCD2, HNRNPC, ZMYM4, ZNF777, BLM, CD44, WDR33, TOP2B, DPYSL5, SETDB1, RUVBL1, RBM6, ERCC1, GCN1, FOXM1, USF1, BHLHE40, SETX, TBL3, CROCC, THRAP3, KMT2B, ZNF202, GTF2IRD1, XBP1, AKAP17A, BOD1L1, MBD1, NSMCE3, PTPN1, FUBP1, GATAD2B, BCL11B, ZMYM2, PSIP1, DHX9, RSF1, TAF10, SPTBN1, TP53BP1, SETD2, CIZ1, RBBP6, HMG20A, ZNF106, ERCC4, ELF2, FOXP4, WIZ, LIN37, RCOR1, RPL22, INCENP, CTNND1, ZNF462, FOSL2, PDS5A, DDX52, CENPC, EIF4A3, GTF2I, POLR1G, PHF12, SUPT16H, LAS1L, ILF2, POLR3E, MACROH2A1, TAF5, TFAP2C, ANXA2, DMAP1, PCF11, MEF2D, MLLT3, RMI1, H1-5, JDP2, EPC2, U2SURP, CREB3L2, NOP14, GTF2F1, ZFP91, RRP1B, SATB2, SNRPB2, MRTFA, DNTTIP2, ZNF787, GPATCH8, XRCC4, NOP58, ZNF346, ATN1, NFATC2, DDX59, POLR3F, PJA1, ATRX, TCERG1, ZNF445, ZNF318, ESYT1, HMBOX1, SIX4, CPSF1, DNAJC8, CDC5L, SAP130, MORC2, HDGFL2, ZNF579, SNRPD2, LEO1, RUVBL2, DDX24, NFE2L2, YWHAE, TOP2A, MIS18BP1, NPM3, ZBTB1, RSL1D1, NCOR2, PIK3C2A, SUPT7L, STAG1, ZRANB2, ATF7IP, NHP2, SFPQ, AHCTF1, BRD7, TCEA1, PSMD12, NPAT, RANGAP1, DCLRE1A, RBM27, ATAD2, WDR43, NACC2, NSD3, SOX9, EFTUD2, KIF23, KIF4A, UBE2K, DDX18, WDR36, SMARCA1, SRCAP, RBM8A, CREBBP, IGBP1, NOL4L, BRD1, RTF1, BCL7A, BASP1, KDM4A, SON, WDR3, PUF60, SP1, WRNIP1, KIAA1958, TMOD3, PHF11, RAB18, SNRNP200, ASH1L, PHF2, ANXA1, CDCA7L, ANAPC4, UBP1, BAZ1A, RFX1, PSPC1, ARID3A, TOMM70, ZMIZ1, EXOSC10, YKT6, UTP3, PSMD1, HMG20B, NSMCE1, SPEN, BCL9L, SP3, KLF5, ETV4, WDR75, CBX4, NCOA1, ZBTB25, MPHOSPH6, BPTF, EPC1, KMT2C, ZBTB9, MEAF6, HDAC4, NUP153, FANCI, ANP32A, CFB, EFHD2, MYLK2, PPM1G, PSMD8, THOC2, CSE1L, TENT4B, SUMO1, PHF14, KDM1A, ZC3H11A, MATR3, KRR1, ADRM1, VAMP5, MBTD1, TP53, BAZ2B, EMSY, HMGN1, TCF20, SAFB, FAM169A, RBM17, SAP18, POGK, BRPF3, ARHGEF1, RRP12, H2AC21, EP400, BRD9, CHD2, PLS3, SP100, SUDS3, TPX2, CCDC12, SLC25A22, ZNF496, SIN3A, CENPH, ZNF532, SMARCE1, CHD1, BRD3, HEATR1, RNF2, ZBTB2, RAD18, ZBTB3, PRRC2C, FOXA1, BRWD1, PPP1R10, SNW1, RAD54L2, HSPA14, CEBPA, PPP1R26, DGCR8, XPC, IRF2, MORC4, INO80, VCP, MAML2, ANKRD11, CLSPN, TRRAP, IST1, GNL2, SUPT6H, ITGB3BP, GTF3C1, MYBL2, KDM2B, BUD13, KLF3, TFAP2A, SRFBP1, VGLL4, PHF10, SHPRH, MCM6, NIPBL, TFAP4, MCM3, MTREX, COIL, DLST, TRA2A, MGA, PRR12, ANAPC2, H3C15, MLLT1, AK2, CANX, SENP2, HCFC2, CHAMP1, ETF1, SMARCA5, RPS27A, UTP20, CTR9, SIRT1, CTCF, RXRB, POGZ, CWC15, CLASRP, ZNF451, DDX21, CDH13, SUZ12, KTN1, MYC, ESRRA, ZNF213, RPS7, SMC1A, ARID4B, AATF, MAP7, DIDO1, SRBD1, HSF1, DDX23, SLC4A1AP, ZNF629, PCNA, PARP1, NACC1, CTNNBL1, SRRM1, DDX10, SKIL, KCTD15, ZNF784, KDM5A, RBM19, H2AC18, RBBP8, AHNAK, UBN2, H3C1, THAP10, ZMYND11, EZR, TRIM24, ADNP, FOXP1, PES1, PIAS1, ZNF292, BCOR, SUMO2, NSMCE4A, FIP1L1, ARID2, TAF12, FANCG, SSRP1, SF3B2, ZNF609, MSH2, BICRA, H2AC6, NCOA2, POLR2E, PRDM1, UTP18, BNC2, NFATC2IP, PDS5B, FOXK2, HNRNPR, OGT, MRGBP, CALD1, WBP11, NCOR1, CEBPD, UBA2, H2AZ1, CSTF2, BCLAF1, HSPA9, MKI67, ARID4A, CDCA2, ADAR, BYSL, CENPT, NCBP3, ORC3, CHD4, ADNP2, GTSE1, EIF5A, RPRD2, PSMD7, HP1BP3, POLR1A, MAFF, KDM2A, PPIG, RBM33, TRIM33, QRICH1, HCFC1, ANP32B, LMNA, DDX27, ZNF444, SRRM2, ZNF460, CCDC43, MVP, ZBTB20, EIF3E, SUPT5H, SMARCC2, PAXBP1, UBE2Z, INTS4, NCOA3, SUMO3, SNRPA, ZNF518B, RBM12B, DEK, NAB1, BMS1, RPS17, KCTD1, NUCKS1, LUC7L3, CENPI, PDCD11, ZNF24, TAGLN2, TMPO, TAF6, POLR3D, PLOD2, SMCHD1, KHSRP, ARB2A, CDCA8, TADA3, C5orf24, DPF2, SEC22B, EP300, LRIF1, TLN1, AHNAK2, USP7, TFPT, HTATSF1, RAD21, ZFR, SMARCB1, ZNF500, CACTIN, NOP2, GTF3C2, STAG2, MAFK, GTF3C3, MYPOP, PPP2R1A, POLE3, H2BC5, SQSTM1, MECP2, NFAT5, TERF2, EME1, ZBTB10, GSPT1, FANCE, CD2AP, NUCLEOLIN, EXOSC9, ETS1, ZBTB21, TAF1, TASOR2, KIF5B, SARNP, GON4L, SMARCC1, SMC3, AFF4, GLYR1, ETV5, NGDN, ZNF711, FLNB, GNL3, BRD8, NSRP1, SPINDOC, ZMYM1, ZFX, ZEB1, ARK2N, RFX7, PIAS4, XPO1, PUDP, BCORL1, SLX4IP, IK, BBX, BANP, ORC2, SMAD4, CREB1, L3MBTL3, CBX8, ZMIZ2, RANBP3, DNAJA1, BRMS1L, ZSWIM9, MAP4, ZBTB4, HOMEZ, VEZF1, INTS3, DKC1, ABR, ZFHX3, PRDM11, NPM1, POLD3, BRCA1, DHX8, NKTR, SLK, FOXA2, SLC1A5, GATAD2A, SNRPA1, RRP15, ZNF638, POLR2A, PIAS3, LRRFIP1, BRD2, PBRM1, UBR5, BRD4, CHD3, NFRKB, PDIA3, ATF7, IRF2BPL, PNN, LTV1, SRSF3, UBE2I, PCGF6, CBX1, NOP56, SLF2, UTP14A, NFIL3, HDLBP, ZNF580, HNF4A, PRPF6, FSBP, RLF, SF3A1, FTSJ3, SENP6, ZBTB7A, ZHX3, HELLS, PSME3IP1, IRF2BP1, PRPF3, USP39, CENPB, MAML1, MED1, TUBGCP5, MBD3, TRIM28, ZMYM3, ANXA5, AFG2A, NRIP1, MED7, RBM28, LARP1, FAM50A, HSPA8, ZBED5, RBMX, CCAR1, CDC73, ETV6, THAP11, GLRX3, TERF1, ZFHX4, S100A6, ZBTB14, DSN1, ZNF263, SEC62, BAZ2A, MSANTD2, TNRC18, DAXX, NOC3L, ZBTB5, TSNAX, PAF1, GTF3C4, CTNNA1, TFRC, BEND7, SURF6, SERBP1, BAZ1B, CFDP1, TDG, SUPT3H, PPHLN1, HDGF, JUN, NOL11, MBIP, EAF1, CENPQ, PROSER1, ARHGDIA, MSH6, PSME3, ZHX1, RCOR3, KDM5C, YEATS2, ILF3, TAF4, MACROH2A2, TFE3, SLTM, NIFK, ZHX2, NFIC, RREB1, SMC5, ATF4, XRCC6, PKNOX1, HSF2, CUX1, PCLAF, CENPU, ZMYM6, RPL31, DR1, KDM5B, NR3C1, ZNF800, DNAJC9, MYRF, CHD9, BARD1, MAFG, NUMA1, TOP1, GLI2, VPS72, MORC3, SMARCAD1, MDC1, SLC3A2, EHMT1, NCAPD3, SMC2, ACIN1, RBM25, CENPF, ZSCAN21, MIDEAS, ZNF592, STIP1, ZBTB33, NSMCE2, ZNF148, NCAPH2, PHF20L1, UBTF, CENPO, RRS1, PRPF8, ZNF518A, LLPH, RBM26, JUNB, HNRNPUL1, CHD8, YLPM1, SAE1, BRAT1, NAF1, ZNHIT6, L3MBTL2, PTBP1, CBX5, CASP8AP2, RIF1, ZNF646, NR1H2, MED17, MYBBP1A, PCBP1, FUBP3, TWF2, RNF111, MPHOSPH10, LARP7, IRF2BP2, RANBP2, ZNF644, CTTN, SAP30BP, UIMC1, MED14, FNBP4, BMAL1, ERCC6L, PIAS2, KNOP1, THOC1, TEAD1, ZBED1, TAF3, PHIP, RPS25, SMARCA2, ZNF687, TERF2IP, KLF12, SART1, ZNF618, LCOR, SNIP1, ZBTB38, PHF21A, SIN3B, BDP1, IQGAP1, TINF2, ZBTB44, MCM4, RAI1, MCM2, SLX4, HDAC1, PRDM2, EHMT2, FANCM, ZNF770, CDC23, RTTN, MSL1, TFCP2, CEBPB, RXRA, RANBP1, RAD23B, ZC3H14, JUND, CWC22, ZCCHC7, ZNF48, ZZZ3, GABPA, USP28, SMC4, CPSF2, ANP32E, NFKB2, CHAF1A, IWS1, TOPORS, DNAJA2, PTBP3, NAMPT, UHRF1, RESF1, SMC6, GMEB1, CAVIN1, BEND3, WDHD1, TDP1, ZNF281, HNRNPM, RPS5, CEBPZ, ZNF280C, NOL8, PPRC1, ZBTB45, VCL, LRRC59, ZC3H18, FOXC1, ZC3H13, MITF, ATF6B, USP9X, SYMPK, PML, NSD1, PARP4, TASOR, RPS18, PTMA, NOL6, ZKSCAN8, SKP1, INTS12, YWHAQ, PHF3, ESF1, VPS13D, ALDH3A1, PSMD11, GEMIN5

Column: mmc4.xlsx-S1_and_S2_common-GENE_NAMES; mmc5.xlsx-S1_and_S2_substrates_with_sites-GENE_NAMES
Genes (503): NACC2, HSF1, NUCLEOLIN, MORC4, SNIP1, KDM5A, ZBTB25, JUN, PHIP, PIK3C2A, SETX, BICRA, BCLAF1, CENPI, IRF2BP1, PHF12, NCOA3, MTREX, NOP58, ZNF106, ZFHX3, GEMIN5, CLASRP, CDCA2, FOSL2, KDM5B, ERCC4, NPM1, ANXA1, PHF10, ZNF518A, CUX1, MIS18BP1, FOXK2, SKIL, NSMCE3, POGZ, PRPF3, EAF1, ZNF638, NCAPH2, ZNF777, NUMA1, CHD8, PHF2, GATAD2B, TFE3, ZNF496, KNOP1, UBE2I, SNRNP200, ZMIZ1, ZHX3, MORC2, CHD4, HIPK2, ZMYND11, SMARCA5, NAF1, BRMS1L, TOP1, CBX5, EHMT1, POLR2A, CTTN, UBE2K, ARHGDIA, SMC2, AHCTF1, BHLHE40, PSMD7, SMCHD1, WIZ, PDS5B, SUPT6H, IRF2, NKTR, CEBPA, PCF11, C14orf93, BAZ2B, THOC2, SAP30BP, CD2AP, GTF3C1, ZNF579, ZRANB2, IK, TAF6, RTF1, MSANTD4, NFIC, ITGB3BP, ZMYM3, CENPU, SPINDOC, FANCI, UTP14A, MYLK2, MED7, SFPQ, TAF5, ZC3H13, BRD8, TPR, MSL1, MAFK, MBIP, NOP56, TASOR, FNBP4, LRIF1, TFAP2A, CEBPB, INCENP, HMG20B, NSD1, CENPC, HSPA14, ZFR, CENPF, ZBTB2, HSF2, ARK2N, DGCR8, SPEN, PIAS1, SNRPA1, KCTD1, ADNP, CPSF2, ATF7, ZNF318, ZNF644, DNAJC8, RREB1, CHD2, WDR33, ZBTB33, ZMIZ2, CTCF, HNRNPUL1, SRRM1, PRPF8, GTF3C3, MLLT3, MBTD1, KDM1A, SF3B2, SMARCC2, NFAT5, NIPBL, CHD9, BRCA1, CFDP1, HOMEZ, BRD9, FUBP3, RBBP8, BRD3, GTF3C4, ESF1, POLR3F, ZBTB4, FIP1L1, CREB3L2, BRD4, CFB, MAFG, ZNF592, NFRKB, KLF5, HEATR1, NSMCE1, SF3B1, GPATCH8, BCORL1, TRIM28, ZNF462, RAD54L2, RBM27, INTS3, CSTF2, ZNF444, SMC6, DDX27, THRAP3, CHD3, PAF1, ZNF280C, NFIL3, UBN2, ESRRA, RRP15, LAS1L, BDP1, RAD18, TERF2IP, ADAR, ARID4A, ZFP91, IRF2BP2, ZBTB9, MAP1B, C5orf24, NACC1, SUMO3, MKI67, PCBP1, JUND, CDC73, KIF4A, ZNF282, PIAS3, ZNF618, PHF20L1, TDG, CWC22, EP400, RBM19, DDX24, HMG20A, WDR3, SLTM, HTATSF1, CPSF1, RAD21, NCOR1, CASP8AP2, TOPORS, RSF1, TAF3, HCFC1, ZC3H11A, MACROH2A1, H3C15, EXOSC9, PIAS4, ZNF280D, RIF1, RCOR1, BMS1, ATN1, FOXA1, ZNF451, CHD1, SRBD1, SIN3B, CCAR1, ZMYM2, AFF4, MYBL2, ZMYM4, PHF14, SP100, UIMC1, XPC, NIFK, BRD7, BLM, ZBTB1, ZNF646, NSD3, BRD2, ZBTB38, MPHOSPH8, SMC1A, ZHX2, ZBTB10, SUMO1, SNW1, MPHOSPH10, RBM8A, PBRM1, MRTFA, YWHAQ, DPYSL5, SARNP, ZZZ3, FANCD2, BCL9L, RBM28, SRRM2, THOC1, GLYR1, SART1, KLF3, ZNF800, ZHX1, SUMO2, BEND7, ZCCHC7, MLLT1, PRDM11, IWS1, ZEB1, BCOR, SF3A1, EHMT2, CBX4, EXOSC10, UBTF, MYPOP, KMT2C, ZBTB44, SLX4, PTBP1, TFPT, H2AC6, MAFF, SP1, RSL1D1, TNRC18, H4C1, ZBTB7A, TCF20, RRP12, VAMP5, ZBTB5, NCOA2, HP1BP3, TOP2A, SAP18, LCOR, CENPO, RXRA, ARID1B, SMC3, RBM25, ZNF609, DNAJC9, SMC5, ZC3H18, PNN, CIZ1, MGA, RPS27A, SYMPK, CTNNA1, SMARCC1, CDK11B, SMAD4, ZNF24, NSMCE4A, ATF6B, GON4L, SSRP1, GTF3C2, STAG1, CEBPD, TCERG1, TRA2A, H2AZ1, RLF, PDCD11, ANP32B, MEAF6, ACIN1, DDX23, ZNF148, ZKSCAN1, GTF2IRD1, BCL11B, U2SURP, TMPO, NSMCE2, RBBP6, FOXP4, RBM26, DNTTIP2, YEATS2, SMARCA1, PSMD8, CENPH, PTMA, RAI1, MCM4, ZNF292, DR1, ETV6, MBD1, ARID4B, IRF2BPL, SOX9, ZNF202, BEND3, NPAT, SUZ12, NFATC2, AHNAK2, SUPT3H, CENPQ, BPTF, TP53BP1, LMNA, ZBTB20, SAP130, TFRC, POLR3D, CTR9, SMARCA2, BNC2, ARID1A, SETDB1, ANAPC4, MORC3, XPO1, PML, NRIP1, PPP1R26, ZMYM1, EMSY, ATRX, SRCAP, L3MBTL2, ILF2, SLF2, H3C1, LEO1, H2AC21, TAF10, MATR3, MCM2, RANGAP1, SUPT16H, NOP2, NCOR2, NUP153, RANBP2, UTP3, TAF1, RUVBL1, DCLRE1A, MEF2D, ZNF263, POLR3E, ZNHIT6, CENPB, RESF1, KCTD15, ZBTB21, CHAMP1, TENT4B, FOXM1, ZNF445, CLSPN, BAZ1A, SAFB, CENPT, PRDM2, GATAD2A, SMARCE1, SEC22B, H2AC18, SLX4IP, KIAA1958, PARP1, MPHOSPH6, BAZ2A, SMARCAD1, EME1, ZNF281, ATF7IP, HCFC2, SUPT7L, SUPT5H, SATB2, COIL, NHP2, AHNAK, INTS4, TRIM24, ZNF687, RNF111, JUNB, EFTUD2, GNL2, CDC5L, GTF2I, TAF4, TASOR2, ZNF532, DAXX, ADNP2, UBA2, NOL11, MAML1, SAFB2, SON, WDR43, BAZ1B, NCBP3, MSANTD2, FSBP, ANKRD11, YLPM1, ARID2, DIDO1, USP39, SIN3A, LIN37, TPX2, PDS5A

Column: mmc4.xlsx-Specific_S1_changers-GENE_NAMES
Genes (164): ZMYND11, MKI67, ZNF532, COIL, PCBP1, L3MBTL2, H2AC21, ZMIZ2, MIS18BP1, MAFF, TMPO, TOP2A, FOSL2, ZNF318, RBM26, TOP1, GTF3C2, ZNF280D, ZBTB5, MYBL2, ZNF644, ZBTB38, MEAF6, RCOR1, MGA, RESF1, UTP14A, SRRM1, SETDB1, H2AC6, BCL11B, NSD1, NFRKB, MACROH2A1, NIPBL, C14orf93, HSPA14, ZNF24, BNC2, BCLAF1, ZNF462, TOPORS, H2AZ1, NCBP3, BEND3, ZBTB20, ZMYM2, FANCD2, ZHX3, SLTM, BRD3, FOXK2, SP100, HCFC1, CHD9, SNRNP200, H3C1, ATF7IP, HMG20B, CIZ1, BRMS1L, KCTD15, RAI1, SON, ZBTB1, MYPOP, SF3A1, POLR3E, FANCI, RRP15, MTREX, ZBTB7A, MLLT1, H2AC18, LIN37, DGCR8, FOXM1, ZBTB44, RBM8A, FNBP4, ZMIZ1, HOMEZ, IRF2BP1, BEND7, XPC, SMC1A, DIDO1, TFE3, TP53BP1, H4C1, ZHX2, IK, GTF3C3, EMSY, ZC3H13, NOP58, ZNF777, ZMYM4, CHD3, TNRC18, TCERG1, YLPM1, DNAJC8, DDX27, ILF2, SART1, SF3B1, ZNF496, PHF20L1, PHF14, HSF2, ZNF445, USP39, ZNF618, SIN3B, ZBTB2, TPX2, LAS1L, IRF2BPL, MAML1, CDC5L, HEATR1, ZNF202, KDM5A, NPM1, PDCD11, TRA2A, KCTD1, SUMO3, MCM2, SIN3A, RBBP8, ZNF638, SNW1, KDM1A, GATAD2B, SUZ12, CENPQ, ZBTB25, ZHX1, ZNF800, JUNB, SMC3, ZNHIT6, THRAP3, HMG20A, THOC2, RIF1, CLSPN, GTF2I, SMARCA1, INCENP, PRPF3, ZNF280C, BHLHE40, TPR, EXOSC10, TCF20, NOP56, ETV6, GEMIN5, ZBTB4, GATAD2A, TFPT

Column: mmc4.xlsx-Specific_S2_changers-GENE_NAMES
Genes (26): CASP8AP2, PNN, NPAT, CLSPN, SLF2, SMARCAD1, ERCC4, ZMYM1, UBN2, DPYSL5, MPHOSPH8, SLX4, SRBD1, MPHOSPH6, CCAR1, ATRX, SLX4IP, SAP18, SRRM2, H3C1, ESF1, SMC2, NCAPH2, H3C15, POLR2A, ANKRD11

Column: mmc3.xlsx-Purified-GENE_NAMES
Caption: substrates and 815 putative SUMO2 substrates in A549 cells (Figure 3B; Tables S1 and **S2**)  Table S2. SUMO2 Proteomic Dataset in Uninfected and IAV-Infected A549s, Related to Figure 3
Genes (1790): MED14, ZNF629, EMD, RAC1, RBM26, ETV4, SNRPA1, CEBPB, GSS, XRN2, RPL12, IRF2, ALDH9A1, TM9SF2, LRPPRC, RAD21, MED17, SH3D19, RLF, CUX1, GFUS, SERBP1, FNBP4, RPS27, SAP18, SHPRH, PRSS3, YAP1, NRIP1, EIF3I, PSMD10, BCLAF1, LTV1, MIS18BP1, HNRNPAB, MATR3, TFRC, TFE3, SMARCA2, RAD23B, RNPEP, HADHA, DIAPH1, ANXA1, ATP5F1C, UQCRC1, SENP2, STAG2, ETS1, ZNF445, BCOR, NFAT5, AIFM2, DDOST, HAGH, DEK, SP1, ZRANB2, JUN, ESYT1, TOMM70, MLST8, PSMF1, STT3A, SETX, WDR3, CYFIP1, INTS4, NUDT21, CAPN1, CBX5, ZNF281, YY1AP1, VAMP7, SCRN1, CALD1, ZNF496, AHCTF1, TALDO1, SARNP, ACTL6A, HSPA5, PSMC5, EHMT2, RAI1, YLPM1, TBL1XR1, SPTBN1, MAFF, LXN, ECH1, DIMT1, MISP, PPHLN1, IGBP1, ZNF292, H1-5, CSNK2A1, LEO1, PRPF3, MID1, FECH, ASNS, AKT1, C5orf24, KLF3, ZNF444, ZNF512, SMAD4, MLLT1, UBE2M, MCM5, CDK11B, CAVIN1, SAP30L, IMPDH2, AHNAK2, IDI1, SEH1L, RPL13, GATAD2B, YEATS2, PTGR1, CPSF4, USP28, HSPB1, ADSS2, RAB18, PFN1, LRIF1, CBR1, RPS25, NT5C2, CAMK2D, ZNF451, MKI67, CHAMP1, MYO1E, SAMM50, DECR1, YY1, ZNF770, BRMS1L, BRIX1, BLM, BOD1L1, ANXA3, RPL7A, EEF1A2, FAM50A, ARPC1B, RBM6, AKR1C2, FOXA1, RPS8, SF3B2, NDUFA10, ILK, NCAPH, GOLGB1, HNRNPM, YWHAE, ZNF500, KANSL2, PML, MEPCE, DNAJC9, SERPINB1, XPO1, BMAL1, OGT, MRPL4, RAD18, PSMD2, SYMPK, RPS11, KDM6A, SLK, THAP11, SMC5, VPS26B, CASP8AP2, RPL17, TFAP2C, QDPR, TCP1, MED7, ZNF777, CDH13, CDK4, KRT18, IK, PPP1CB, ERF, RAB9A, TARDBP, NSMCE3, OGDH, CSDE1, TMED10, P4HA2, DDX17, MAGT1, BPTF, FOSL2, RHOA, COPB1, RPL22, ARL2, ZNF580, ACSL3, DNMT1, CAMK2G, IMPDH1, EEF1G, GSR, BMS1, TP53RK, TASOR, DHRS3, GTSE1, ZBTB7A, PGK1, CPLX2, AP2M1, ZNF462, DHFR, L3MBTL3, ZC3H11A, NFS1, ARHGEF1, BUB3, SLC3A2, DPM1, SPTY2D1, PA2G4, AP1M1, ZMIZ1, SLC4A1AP, MRPL22, HSDL2, RANGAP1, ARL8B, SMC6, PSMA7, IQGAP1, CENPH, TBL2, SUPT7L, TAF3, H4C1, SSRP1, NLE1, SNRPD1, SUDS3, NUDT16L1, DMAP1, SUPT6H, PRDM1, SPCS2, LGALS8, PGAM1, ACTR2, PSMC3, CSNK1A1, TINF2, RPL29, PPP6C, NCOA3, ZNF48, KDM5A, DNAJC8, MRPL16, POLDIP2, MRPS18A, ZBTB20, DNAH7, TIMM50, MAX, TRAF2, KMT2B, DCK, SATB2, AFF4, MLF2, ZKSCAN1, HSP90AA1, SFPQ, RFX7, PFKM, ZBTB37, MAP4, ZBED5, CAD, ATG16L1, RPL21, TOLLIP, COPE, MCM4, FANCG, CFL1, UBA2, PAICS, NSUN4, APEX1, VDAC2, DYNC1I2, CANX, CCDC91, ANP32B, CCT8, BRAT1, ZBTB2, ANP32A, TMED3, CTR9, MDH1, UBR5, RPL34, AKR1C3, SEC24B, RAN, GLRX3, PSMB9, ZFHX3, PCBP1, LASP1, ZMYM4, RAD50, ZMIZ2, CSRP1, KDM2B, HSP90B1, EP400, TRAP1, SLC1A5, RPS14, TMOD3, WRNIP1, KNOP1, HPGD, TMPO, CENPL, SRC, TFAP2A, SUZ12, GTF2IRD1, JMJD6, ZBTB21, RPL7, PAFAH1B1, HSP90AB1, POR, KTN1, COX11, ACLY, KCTD15, VAMP5, RAB6A, ACTG1, RTF1, TPP1, SUPT5H, PRR12, TEAD1, ZBTB45, DNAJB6, CMAS, STRN3, MAFG, TSNAX, OLA1, RALY, HSD17B10, CPNE1, CWC22, DNPEP, MYH9, MAFK, DHX15, ENO1, ZNF106, WIZ, MBTD1, NOP53, SNRPD2, SAMHD1, S100A4, RPL15, RBM25, ATAD2, PLOD2, SMC2, MPHOSPH6, RACK1, SMARCC1, VPS72, CTTN, GLS, MESD, MRPL13, HNRNPK, CDC37, EIF3B, DCTD, SQOR, SIN3B, HDAC2, PIK3C2A, SEC62, TARS1, DSTN, PSMC1, ZMYM3, PSMA5, ADISSP, POLR2C, IFRD2, DDB1, TFPT, ACADVL, MAT2B, ACTN1, MTREX, P4HB, SPCS3, ORC2, SP100, NUDC, FAM169A, ANXA5, KHDRBS1, WDR18, RPL9, NDUFS7, NSMCE4A, TLN1, IRF2BP2, GLYR1, GSTM3, PDF, PFKL, NUP205, POLR2B, SRCAP, RBM8A, GDI2, ZBTB4, MRGBP, TBL3, NOB1, TOPORS, CENPB, INCENP, PCNA, AKR1A1, CHD4, HDGFL2, VEZF1, EXOSC10, SCAMP3, SEC31A, RANBP2, P3H3, NCKAP1, IMPA2, ALDH18A1, RAB8A, SET, CENPQ, CIZ1, USF2, PHF3, KDM3B, ARID4A, SMC3, FOXM1, RCC1, PLA2G4A, BRD3, SLC25A11, GSTP1, POLR3F, LIN54, THOC2, PUDP, YWHAZ, BCL7A, RAE1, CPS1, ZNHIT6, GOT2, NSMCE1, RAB13, HMG20A, RAB35, RBM28, EIF4B, FASN, DRG2, STRAP, GFPT1, ETFA, NAT10, SORD, HSD17B4, ALDOA, ETV5, PALLD, XPC, RBM22, ATP1A1, EIF2S1, XRCC4, GLI2, BRCC3, UPF1, MTPAP, CHD9, CDK6, PRDX6, RREB1, GSPT1, MT-CO2, GPS2, PLS3, ZFHX4, FLII, POLR2E, ZNF24, PHIP, PAAF1, YEATS4, TRIP13, ABHD10, EXOSC9, BHLHE40, CEBPA, TOP2B, ZNF800, SAP130, ZNF143, RPL24, VCL, RAB10, HNRNPH2, PKM, AGPS, HSPA8, RBM10, DYNC1H1, UCHL1, EZR, CTNND1, MLLT3, PSMA3, NACC2, NOP58, EPRS1, IPO5, MECP2, RALA, PTER, RBM27, BAZ2B, MYOF, ZNF318, BUD23, PRRC2C, PJA1, WDFY1, MSANTD4, YBX1, PSMB4, CORO1B, HELLS, RPS15A, THOC1, ZNF202, SLC38A2, HIPK2, DHX9, ACTR1A, HTATSF1, SCAF1, PBRM1, FKBP3, MGA, TRIM25, HARS1, WDR82, WDR77, POGK, JMJD1C, SKP1, TSEN34, SFN, NCOR2, SURF4, HNRNPH1, PSMA1, PMPCA, NUP43, PNPT1, FN3KRP, L3MBTL2, VIM, SLC39A7, CTSD, PRMT3, RHOF, BUD13, PGM2, NAXE, RAP1B, ATF6B, UBTF, PROX1, PSMA2, TESC, BLVRB, CBX3, RFX1, RAB21, UBR7, TES, ABHD14B, RPL18, ITGB6, USP34, CHD2, IWS1, PGM1, PPIB, CLIC1, CHERP, MYBL2, PPP5C, MAP1B, BAZ2A, GLIS3, PHF6, ITGA3, H3-3A, ZFP91, GTF3C1, PAPSS1, TMCO1, UBP1, ZNF280D, ZMYM2, RMI1, ANAPC2, NIT1, RAB1A, PIAS1, ZNF282, CBX4, KRAS, TRIM24, QRICH1, KIF5B, GNAI3, ZKSCAN8, PLAA, CHORDC1, RPS2, ITGB3BP, GBE1, SUMO2, CHD1, EIF3A, POGZ, DDX5, SQSTM1, SUPT16H, MAT2A, RUVBL2, BCAS3, CD2AP, HSPA9, MORC3, ASB9, ADNP2, PSMB1, TACO1, LIN37, CAP2, ATP5F1A, RPS6KA3, RIF1, FUBP3, FSCN1, GTF3C4, MYLK2, ATP2A2, ANXA7, RTCB, TUBA1C, ZNF346, CEBPD, BCL11B, MCTS1, GCLM, PHF10, RPS4X, ZBTB14, GNAI1, RAB14, PWWP2A, POLDIP3, TATDN1, PTBP1, TIMM29, AKR1B1, ADRM1, METTL3, MCM7, CLSPN, ESF1, ORC3, AK2, CCAR2, PRKDC, TUBB6, DDX6, ANP32E, PTGES3, ANKRD11, KDM5C, PRPF19, RPL3, FOXA2, KIF23, UIMC1, FSBP, NIPBL, QTRT2, EIF2AK2, MDC1, ARID1A, ILF2, RPL32, SLC25A1, AIMP2, KRT2, YTHDC1, POLR2H, UTP15, UBE2Z, HNRNPR, POLE3, PDHA1, SON, KLC1, IDH2, S100A6, CCT7, CSTF2, MRE11, COPA, NCOR1, HPRT1, EPHX1, RCOR3, DCAF13, PRDX3, MRPL45, LCORL, FANCM, RPL30, AGFG1, LCOR, SLC25A5, WDR75, FOXP4, CPNE3, UTP18, DCTN4, LTA4H, BRD8, RPUSD3, DNAJA2, DDX23, ARID1B, AGAP1, ATRX, CAPZA2, MSN, DLST, G6PD, TASOR2, MIF, GFM1, UBE2I, DDX50, SRRM1, NFE2L2, PHB2, HNF4A, CPSF7, MRPL2, ARPC2, ACTN4, CENPI, AFG2A, WDR43, DUS2, SLF2, THOP1, PEPD, TFAP4, NUDCD1, PRPF40B, PLRG1, TAF10, NSRP1, SNRNP40, LPP, PIAS4, CCDC12, IARS1, HNRNPA2B1, SEC23A, MAP2K2, SRSF3, RBM39, FOXK2, TIPRL, RUVBL1, SNX17, SMARCA5, HNRNPUL1, IARS2, PPP2R2A, GAPDH, SNX27, ECE2, SYNM, WDR74, POLR3E, MRPL15, ZNF213, RPS3, FN3K, SERPINB9, VPS26A, UTP14A, DCAF7, RBM19, RPL18A, SETDB1, PDLIM5, LIMD1, GSDME, SREK1IP1, ARL6IP4, METAP1, YIPF5, GMPS, SKIL, FDPS, MSH6, ZNF609, NOP2, FLNB, ZEB1, PSMB8, PDIA3, CBX8, BRD7, ZBTB10, MORC2, MRTFA, RPL26, PIAS2, LDHA, UBE2K, RPS24, GTF3C2, CDC42, RCOR1, SAFB2, CTCF, NARS1, PSMB6, TPI1, SUCLG1, INTS3, PSMA4, SAE1, PRKCI, NUP93, ZNF532, LARP7, PSMC2, DHX36, GPATCH8, IRF2BP1, RPL13A, POLR1C, MBD3, ACTR3, PDCD11, TDP1, QSER1, PSMB2, ESD, SH3KBP1, EIF3H, NUP214, LAS1L, RAB7A, XBP1, HIRIP3, LARS1, PNP, C8orf82, NKTR, TDG, SSB, PHF12, FANCD2, CENPF, SF3A2, SPTLC1, ATP6V1B2, SRSF1, C14orf93, SART1, CHAF1A, ZBTB33, RAD54L2, USP5, RBBP8, SLC25A3, LIMS1, CPOX, DDX59, SLC25A22, ETV6, UHRF1, DRG1, HP1BP3, RPL36, RAB2A, MAML2, MSH2, CREB3L2, IGF2BP1, MVP, CCT4, SLC16A1, SLC25A10, WDR1, KDM1A, ZNF784, XRCC6, UBN2, LRRC47, ATN1, SPEN, CACTIN, SF3B6, SRP72, SMARCD2, HDAC4, RBBP6, PPM1G, RHOC, RCC2, TMEM11, HNRNPH3, HSPD1, PSMG1, HNRNPF, ZFPM1, MRPL19, SMC4, BNC2, ZC3HC1, PCF11, NIF3L1, FUS, CD44, GTF3C3, DDX46, SPRYD4, SMAD2, MPHOSPH10, SUMO3, HIBCH, PSMD8, DAZAP1, MPHOSPH8, ANKRD28, MAML1, ZNF638, INTS12, AKR1C1, TRIP6, CPSF3, ZNF263, TRIM33, BAZ1B, HMBOX1, CDK5, BRWD1, PPP2R1A, IDH3G, CDCA7L, NFATC2, UMPS, MYDGF, SRRM2, PSMC6, CFDP1, GTF2I, PRDX4, SRM, RPS3A, SMCHD1, SHC1, SMU1, TERF2, RPS5, ZNF579, KLF5, HCFC2, KCMF1, WDHD1, PTPN1, NACC1, EIF3J, WDR12, MRPS30, SNRPD3, BCAP31, SMARCAD1, RPS7, ZNF746, PRPF8, PHF20, PSMD11, GCLC, PIGK, KHSRP, PAXBP1, CSTF1, RPL27, IRAG2, PRMT5, PKNOX1, TOP1, LMNA, RXRB, FARSA, PRDM11, MRPS34, EAF1, PMPCB, DPYSL2, SBDS, PSMD7, NPLOC4, ZCCHC17, COPG1, NLRP2, ZC3H18, CTU1, ZNF280C, TNRC18, BCL9L, ATP6V1A, PRDX1, CHD8, POLR1A, GTPBP4, ECHS1, ETFB, EIF6, EIF4A3, DAXX, APRT, NSD3, SUCLA2, RTTN, FSIP2, HCFC1, SIRT1, ACSF3, PDS5A, NFIL3, ACADM, SMAD3, PPP1CA, PDE12, PRPS2, ARID2, FGF2, RRP12, COPB2, NOP56, LMNB2, KIF4A, TCERG1, BEND3, MRPL39, RBM33, RTN4, HSF2, ARID3A, CDC42BPA, RBM12B, EFHD2, SEPTIN9, OSBP, HNRNPA0, PTMS, NAB1, FIP1L1, TIAL1, WRN, NSA2, TCEAL4, PPIA, UTP3, GALK1, SPINDOC, KCTD1, TXNL1, ZBTB1, ZNF592, SRRT, SEC24C, ZNF518A, PSMD3, FANCC, CFAP20, EP300, MRPL3, ZBTB3, USP7, MRI1, TFCP2, PDXK, IST1, DUSP12, ELF3, ETHE1, RBBP7, GRHPR, FBXO22, BANP, ACOT7, CPAP, CUL1, ATIC, NIT2, SNRNP200, PPP1R26, AKT2, IRF2BPL, TRA2B, GATAD2A, TUBA4A, CARM1, PPM1A, SERPINB6, CRYZ, PPP1R10, MACROH2A2, HDHD5, CAPZB, ZBED1, SEPTIN10, TUBB, TKT, SEC13, MDH2, PARK7, UBN1, NPAT, NAF1, AKR7A2, SMC1A, EIF4A1, KRR1, THOC6, GLO1, ADAR, HDLBP, PSMA6, RALB, ZBTB5, NMD3, SRSF7, BICC1, SNIP1, ZBTB44, LARP1, SLX4, BCCIP, CTBP1, MAP2K1, U2AF2, DDX27, BBX, WBP11, EFTUD2, MRPL37, FANCE, NBR1, PLD1, MCM2, MYPOP, BEND7, NMT1, GGCT, CLASRP, VCP, SMARCB1, PHB1, ADSL, NCEH1, RANBP3, ADNP, FANCI, MTA1, TADA3, TAF7, YWHAQ, COPS5, KLF12, JPT1, ACOT9, TNS3, SENP6, EME1, BRPF3, NT5DC1, HADHB, FUBP1, STAMBP, RPS18, SCAF11, PSMB3, GEMIN5, COIL, NCBP3, CEP164, VPS13D, SEPTIN7, USP14, GON4L, RPL4, KARS1, RNF2, DARS2, CPSF2, PRPF4, EIF3E, GSTZ1, SNW1, TCF20, PPP1CC, NCOA1, ESRRA, BRCA1, EXOSC2, AKR1D1, RPL28, TUBB3, NONO, CTPS1, ARK2N, PARP4, TEAD3, ME1, EMG1, RECQL, FOXP1, RPL8, NSMCE2, YWHAG, DDX21, RBM14, RASAL2, ABCE1, RPL5, NUP133, HMGCS1, RRM1, RAB29, CTSL, SAP30BP, AP1G1, KPNB1, RSF1, DNAJA3, NCOA2, RBBP4, CCAR1, WDR36, RPS27L, PAPSS2, DDX24, MAP2K3, FHL1, NFRKB, DIDO1, GMPR2, IMPA1, RRP15, HADH, MEIS1, PRDM2, LSM12, HSF1, CCDC43, ZBTB9, BICRA, PARP1, SRBD1, PSMC4, SKIC8, HNRNPLL, NPM1, RPRD2, COXFA4, BAZ1A, IDH1, LMNB1, RPL19, SIX4, LSM14A, ELF2, PPA1, EIF2S2, BAG3, ILF3, WDR33, RPS13, ATF4, DGCR8, TRA2A, MLEC, ANKFY1, GET4, DIS3, GOPC, BRD4, PSMD1, ALDH2, PHF2, ZNF646, CSE1L, TUFM, TBCB, RPL11, OSGEP, DKC1, CAP1, EED, SLC7A5, CENPT, G3BP2, CAND1, KIAA1958, ZC3H13, ZNF326, RNH1, CDC73, CYCS, NUP37, MSANTD2, ARFGAP1, POLR2A, WARS1, NUDT5, CYB5R3, PRPS1, GNB2, TSFM, HMG20B, RPL27A, TOP2A, DR1, QNG1, MRPS17, SUMO1, TRIM3, SUPT3H, RNF111, RPL23, DDX1, DCTN5, NXF1, INTS5, FDXR, ZHX2, JDP2, LMAN2L, CSRP2, VDAC3, HEATR1, PFKP, ERCC4, HNRNPA3, GABPA, HNRNPU, AHSA1, SPIN1, BCORL1, FOS, SND1, TUBB2A, ADH5, CPSF1, U2SURP, SRSF6, CACYBP, IDH3B, STIP1, UGP2, TCEA1, THRAP3, NSDHL, RPL10A, TERF2IP, POLR1G, ZNF524, SF3A1, ZNF618, RSL1D1, CSTF3, CDC23, CENPC, TOMM40, NUDT19, ANAPC4, FBL, PRPF6, HDGF, SP3, JUNB, RSBN1L, PDLIM7, GOT1, ATF7, VDAC1, MYG1, HEXIM1, FCRL3, BASP1, CDC5L, HOMEZ, YTHDF3, ABR, CCT5, ZNF711, GNB1, ACO2, CHD3, PTRH2, TTN, NOL10, CDK1, TFAP2D, AP3D1, ZFR, NFATC2IP, PSME3, DPF2, CIAO1, CCT3, EIF3D, DCLRE1A, LACTB, EXOSC4, RCL1, MSTO1, CAPZA1, PHAX, PTMA, ZIC5, FAF2, BDP1, CBX1, PSMB5, PCYT2, CENPO, ZNF148, NHP2, RBM17, FTO, PPP4C, NACA, SMARCE1, ARB2A, NR3C1, SLX4IP, ETF1, NDUFS2, TARBP1, NCAPD3, MARK2, TAF5, DDX52, MITF, CENPU, NIPSNAP1, CFB, NQO1, GPI, GMEB1, TWF2, SF3B4, PAF1, TAF12, RAB5A, ZNF146, SAFB, DENND6A, GCN1, TPR, ELAVL1, GART, ACAT1, NUP188, NADK2, ZNF644, COTL1, PQBP1, DCPS, DNAJC10, NSD1, ZNF687, ZZZ3, ZMYM6, RAVER1, YKT6, HSPA4, MTG1, SF3B3, AKR1B10, BLVRA, USP39, SDHA, RPS9, FAM120A, AHNAK, UGDH, PSAT1, POLR1E, TCEANC, TMEM43, ATF7IP, CCDC25, MTHFD1, EML4, NR5A2, MORC4, MYBBP1A, RANBP1, RSL24D1, VPS29, RPL35, EIF5B, XRCC5, ELK3, NPM3, TP53BP1, FH, SACM1L, HSPA2, CLTC, MCM6, MIDEAS, NOL6, MCCC2, NFKB2, NOL4L, PARN, BDH2, RBCK1, PGAM5, FTH1, NLN, BRD9, TRIM4, PDHB, DPYSL5, KATNAL2, PGD, ENO2, SEPTIN11, ZSCAN21, SHMT1, LRRC59, WDR5, EIPR1, CORO1C, MED8, HACD3, NUMA1, PFAS, COMT, ATP5F1B, ACAT2, H3C15, AARS1, ARL1, FHL2, RAB8B, UTP6, SMARCC2, PPME1, GTF2E1, POLD3, ELOC, ZBTB38, PRMT1, SLF1, RPL35A, CCT6A, RPN1, MFAP1, HSPA14, RP9, NUCLEOLIN, OTUB1, FAM111A, PHF20L1, SLTM, NUCKS1, TAF6, DLD, EEF1D, BPNT1, NPEPPS, ZHX3, YME1L1, SF3B1, SLC25A13, MRPL18, NUP98, EIF3G, TGM2, LMCD1, FARSB, PCGF6, NFIC, H2AC21, ZC3HAV1, THAP10, PDCD6, ZMYM1, MED12, NOL11, MAP7, PIAS3, FOXC1, RPA1, APOBEC3C, MRPS5, GSTO1, PNN, KMT2C, PSIP1, UBA1, VEZT, ZCCHC7, PPIG, ACBD3, MBD1, CTNNA1, RPL37A, ACIN1, FLOT1, ARPC1A, ACAA2, NARS2, DHX8, RAB5C, EMC8, ERCC6L, POLD2, JUND, PSPC1, TUBB4B, LDHB, MSL1, PPP3CA, EEF2, HMGN1, KDM4A, PDS5B, RPL38, VGLL4, MACROH2A1, RNF169, DNAJA1, ZNF460, HNRNPL, GMPPB, NIFK, ERCC1, HDAC1, NDUFS1, AKAP17A, SBNO1, RESF1, CDCA2, GNL2, MYC, RPS6, UBR4, ARHGDIA, SHMT2, BARD1, ZMYND11, ZHX1, MRM1, MYADM, PSMD14, MEF2D, RHOG, UFD1, ACP1, ARIH2, ARCN1, AHCY, LRBA, CENPV, MBIP, HNRNPD, DNTTIP2, DDX42, BRD1, CCT2, ABCF1, NAE1, SEC23IP, RRAS, NUP50, RPL6, PSMD12, CROCC, EHMT1, TAF4, RPA2, CAPN2, RELA, TRIM28, ZC3HAV1L, ALDH1A1, RRP9, FKBP4, CAPNS1, MAML3, CTNNBL1, ZNF787, MBD2, AKAP8, GTF3C5, MTCH2, POLR3D, SIN3A, SMARCA1, STAT1, AP2B1, KYNU, NCAPH2, SEC22B, MCM3, ALDH3A1, ZBTB25, TAGLN2, TP53, PTPN11, ARID4B, PHF14, TERF1, EIF3F, LUC7L3, UQCRC2, PYGB, TENT4B, SNRPB2
